Paper: PMC12511294
Source: Rummagene, which extracts columns of genes from supplementary tables. Genes are given as human symbols even where the study used another organism, and not in the table's order.

Column: 41522_2025_831_MOESM6_ESM.csv--Unnamed_13
Genes (10): ADAM21, AGBL4, COX16, FAH, MTHFS, NLRP1, SLC5A9, SLC8A3, TRPM8, ZFAND6

Column: 41522_2025_831_MOESM6_ESM.csv--Unnamed_24
Genes (14): ADAM21, AGBL4, COL18A1, COX16, FAH, FANCA, FBXO5, MTHFS, MTRF1L, NLRP1, SLC5A9, SLC8A3, TUBB3, ZFAND6
